Source: Rummagene, which extracts columns of genes from supplementary tables. Genes are given as human symbols even where the study used another organism, and not in the table's order.

Genes (16): CA8, CA6, CA10, CA5A, CA4, CA1, CA5B, CA14, CA2, CA11, CA13, CA12, CA3, CA7, HR, CA9
Column: JCMM-24-5832.nxml--Gene
Caption: The expression levels of carbonic anhydrases are shown in Figure **1**  Univariate analysis and Kaplan‐Meier survival analysis of carbonic anhydrases in TSCCHRCA9CA5BCA5AP1CA4CA12CA5ACA2CA5BP1CA8CA7CA6CA10CA1CA14CA3‐AS1CA3CA11CA13CA15P1CA15P2

Paper: PMC7214172
